Paper: PMC10841670
Gene lists read by software from the paper's tables and supplementary files (Rummagene). Names were converted to human gene symbols, whatever the organism studied; row order is not kept.

Column: v319.xml-Table_1-Gene
Genes (8): DLK1 DNMT1 ESR1 LEPR LPL NPY POMC ZNF423
